Paper: PMC12009531 (part 1 of 2)
Gene lists read by software from the paper's tables and supplementary files (Rummagene). Names were converted to human gene symbols, whatever the organism studied; row order is not kept.

Column: 12014_2025_9534_MOESM2_ESM.xlsx-Supplemental_Table_4-Gene
Genes (787): ABAT ABCB8 ABCC4 ABCF2 ABRAXAS2 ABT1 ABTB3 ACAD11 ACAP2 ACAT1 ACAT2 ACIN1 ACOT7 ACOX3 ACP2 ACP5 ACSF3 ACTL6A ADAR ADHFE1 ADNP ADRM1 AFF4 AGL AIF1 AKAP7 ALDH1A2 ALDH1A3 ALG2 ALKBH5 ALYREF AMT ANO7 ANOS1 ANP32A ANP32B ANPEP ANXA3 ANXA4 AP1M1 AP1M2 AP1S1 AP2S1 API5 AQR ARF6 ARGLU1 ARHGAP1 ARHGAP8 ARHGEF37 ARID1A ARL6IP5 ARL8A ARMCX2 ARRDC1 ASAH1 ASAP2 ASH2L ATAD3A ATAD3B ATG2A ATG4C ATP2B1 ATP2B3 ATP8A1 ATP9A ATXN10 ATXN2L AUH AZGP1 B4GALT1 B4GAT1 BACE2 BAIAP2 BANF1 BASP1 BAZ1B BCAS1 BCAS3 BCL9L BCS1L BIN3 BIRC2 BOD1L1 BRD4 BTD BUB3 C19orf53 C1RL C2 C7 C9orf152 CADPS2 CAND1 CASK CASZ1 CBX1 CBX3 CCAR1 CCDC134 CCNT1 CD276 CD38 CD63 CDC73 CDK1 CDK11B CDK13 CDK9 CDKN2AIP CDV3 CELF1 CENPB CERS6 CGGBP1 CHD4 CHLSN CHMP1A CHRAC1 CHTF8 CHTOP CIC CKB CLDN3 CLDN4 CLMN CLNS1A CLP1 COBL COG1 COG5 COG6 COG8 COIL COL21A1 COLGALT1 CPE CPSF6 CRACR2A CRB3 CREB1 CRELD2 CROCC CRTAP CS CTNNBIP1 CTNNBL1 CUL4B CWF19L2 CYB5A CYP27A1 CYRIB DAZAP1 DBN1 DCD DCK DCN DCTPP1 DDAH2 DDX17 DDX18 DDX39B DDX42 DDX52 DDX56 DEF6 DENND2D DHX16 DHX32 DHX9 DIS3L DLAT DNAJC9 DNMT1 DOCK5 DOP1B DPY19L3 DPY30 DPYSL5 DR1 DRAP1 DSC2 DTNB DYM DYNLL2 ECE1 ECHDC1 ECHDC2 EDF1 EEF1D EFR3A EFTUD2 EHD1 EHHADH EIF4B ELAPOR1 ELAVL1 ELMO3 ELP3 ELP4 ELP5 ELP6 ENOSF1 ENSA ENTPD4 ENTPD6 EP300 EPHX2 EPPK1 EPS8L1 ERGIC1 ERMP1 ESRP1 EXOC5 EXOC6 EXOSC10 F2 FAAH FAM120B FAM120C FAM3B FARP1 FCER1G FEN1 FERMT1 FKBP10 FKRP FMO5 FNBP4 FOCAD FOXK1 FSCN1 FUNDC2 FUS G3BP1 GABPA GAK GALNT10 GALNT4 GALNT7 GAPDH GATAD2B GCNT2 GDAP1 GDF15 GDPGP1 GFM1 GLB1L2 GLCE GLT8D1 GLYATL1 GMDS GMEB2 GMPS GNG10 GNG5 GOLM1 GPKOW GRTP1 GTF2I GTF3C3 GUK1 H1-5 H2AX H2BC1 HCFC1 HDAC3 HDAC6 HDGFL2 HERC4 HGH1 HID1 HIP1 HMGN2 HNRNPA0 HNRNPA1 HNRNPA2B1 HNRNPC HNRNPD HNRNPDL HNRNPH1 HNRNPL HNRNPR HNRNPU HNRNPUL1 HNRNPUL2 HOOK2 HOXB13 HRNR HSF1 HUWE1 IAH1 ICA1 IFT140 IL6ST ILDR1 ILF2 ILF3 ILKAP IPO7 IQGAP2 IRF2BP2 IRF2BPL ISY1 ISYNA1 ITGA2 ITGA8 ITIH2 ITPR2 ITPRID2 IWS1 JPT1 JUP KAT7 KEAP1 KHDRBS1 KHDRBS3 KHSRP KIAA0319L KIAA0513 KIF13B KLC1 KLHL26 KLK2 KLK3 KPNA2 KPNA4 KRT18 KRT25 KRT27 KRT72 KRT8 LAD1 LARS1 LDAH LEMD2 LENG9 LGMN LIFR LIG1 LIPA LMO7 LPCAT1 LSM12 LSM14A LSM2 LSM4 LSM6 LSM7 LSR LUC7L2 LUC7L3 LYZ MAD2L1 MAFF MAN1A2 MAP4 MAPK14 MATR3 MBD2 MBD3 MCM2 MCM3 MCM4 MCM5 MCM6 MCM7 MCMBP MCU MDC1 ME3 MEAF6 MED1 METTL16 MGAT1 MGAT2 MINDY1 MIS12 MLPH MOCS3 MORC2 MSTO1 MTA1 MTA2 MTDH MTHFSD MTPN MYO1D MYO5B MYO5C NAA10 NAA15 NAA50 NAAA NAP1L1 NAP1L4 NASP NAT10 NBN NCBP1 NCOA2 NCOA3 NCOA5 NCOA6 NDUFA12 NENF NFIC NFYB NFYC NGLY1 NIBAN1 NIFK NIPBL NLE1 NOM1 NPEPL1 NPLOC4 NPTN NR2C2AP NRP1 NSFL1C NT5C2 NUCKS1 NUCLEOLIN NUDCD1 NUDT21 NUMA1 NUP155 NUP160 NUP210 NUP62 NVL NXF1 OLFML3 OSBPL8 OSCP1 OTUD6B P3H1 P3H3 PABPC1 PABPN1 PACSIN3 PAF1 PAFAH2 PAGE4 PAK2 PALMD PALS1 PAM PAPOLA PARP1 PBRM1 PCBP2 PCCA PCCB PCF11 PCNA PCNP PCTP PCYOX1 PDAP1 PDE11A PDE4D PDHX PDS5A PEBP4 PEX11G PEX3 PHF14 PHKA1 PHKA2 PHKG2 PHYHD1 PI4KA PIBF1 PICK1 PKP2 PLEKHF2 PLEKHJ1 PLPP6 PLRG1 PLXNA3 PMM1 PNKD PNN POGZ POLE3 POLR1E POLR2A POLR2D PPFIA1 PPFIA2 PPIE PPIG PPIH PPL PPM1G PPM1K PPP1R7 PPP2R2A PPP4R2 PPP4R3A PPP6R3 PRCC PRKAB2 PRKDC PRKRIP1 PROS1 PROSER2 PRPF19 PRPF3 PRPF31 PRPF4 PRPF40A PRPF6 PRRC2C PSMD4 PSME3 PSPC1 PTBP1 PTGFRN PTK2 PTMA PTPN13 PTPRK PTPRS PUF60 PYCR3 PYGB QPCT RAB13 RAB15 RAB27A RAB27B RAB33B RAB3A RAB3B RAB3D RALY RANBP1 RANBP2 RANGAP1 RAVER1 RBBP4 RBBP5 RBM10 RBM12 RBM14 RBM15B RBM26 RBM33 RBM42 RBM8A RBMX RCC2 RCN2 REEP6 RFFL RIPK1 RMDN3 RNASE4 RNF185 RNLS RPAP1 RPH3AL RPRD1B RPRD2 RPS27L RRM1 RRM2B RRP8 RSF1 RTF1 RUNDC1 RWDD2B RXRA RXRB SAE1 SAFB SAFB2 SAP18 SAP30BP SARNP SART1 SART3 SCAF11 SCAF4 SCIN SCUBE2 SDAD1 SELENOO SELENOP SEMA3C SEMA3F SERPINA3 SERPINA4 SERPINB8 SERPING1 SERPINH1 SET SETD7 SF1 SF3A1 SF3B1 SF3B2 SF3B3 SF3B4 SF3B6 SFPQ SGSM2 SGSM3 SH3BGRL SH3BP4 SHC1 SIDT1 SLC22A23 SLC22A3 SLC25A13 SLC2A10 SLC2A12 SLC43A1 SLC44A4 SLC4A1AP SLC4A2 SLC9D1 SLX9 SMARCA5 SMARCC2 SMARCE1 SMC1A SMC2 SMC3 SMC4 SMCO4 SMIM22 SMNDC1 SMOC1 SMPDL3A SMPDL3B SNAP23 SNRNP200 SNRNP27 SNRNP70 SNRPA1 SNRPC SNRPD2 SNRPD3 SNTB2 SNW1 SNX4 SOAT1 SON SP1 SQSTM1 SRGAP2 SRP14 SRRT SRSF11 SRSF2 SSB SSBP1 SSRP1 ST6GAL1 ST6GALNAC1 STAG2 STARD10 STK16 STK3 STMN1 STMN2 STRBP STXBP6 SUB1 SUGP1 SUGP2 SUMO2 SUN1 SUPT16H SYT17 SYT7 SYTL1 SYTL3 TAB3 TAF4 TALDO1 TARDBP TBC1D10B TBC1D30 TBC1D8B TBCA TBCK TC2N TCEA1 TCEAL4 TECPR1 TF TGS1 THADA THAP12 THOC2 THOC3 TIA1 TIMM44 TIMM8B TKT TLE3 TLK2 TM9SF2 TM9SF3 TMA16 TMEM181 TMEM230 TMEM65 TMPO TMSB10 TMSB4X TOMM22 TOMM40 TOMM5 TOP2B TPBG TPD52L1 TPI1 TPP1 TPR TRADD TRAPPC12 TRIM28 TRIM33 TRIR TRPM4 TSFM TSNAX TSPAN6 TTC7B TUBB1 U2AF2 UAP1L1 UBA2 UBAP2L UBE2I UBE2Q1 UBE2R2 UBE2V1 UBR5 UBXN7 UFD1 UIMC1 UNG USP10 USP22 USP36 USP39 USP40 USP6NL UTP6 VAMP7 VEZT VPS50 VPS51 VTA1 WDR35 WDR37 WDR43 WDR47 WDR5 WDR82 WWOX XPO1 XRCC5 XRCC6 XRN2 XTBD1 YIF1A YWHAZ ZC3H14 ZC3H4 ZC3HC1 ZFYVE1 ZG16B ZMYND8 ZNF148 ZNF185 ZNF217 ZNF318 ZNF768 ZZEF1

Column: 12014_2025_9534_MOESM2_ESM.xlsx-Supplemental_Table_5-Gene
Genes (1237): AAK1 AARS2 ABCB1 ABHD11 ABHD14B ABI1 ABI3 ABL1 ACAA1 ACAP2 ACAT1 ACIN1 ACLY ACSF2 ACSF3 ACSL1 ACSL3 ACTL6A ACTN4 ADAR ADK ADNP ADPRS ADRM1 ADSS2 AFDN AFG3L2 AGRN AKAP17A AKAP8 ALCAM ALDH18A1 ALDH1A1 ALDH1A2 ALDH2 ALDH4A1 ALDH5A1 ALYREF ANP32A ANP32B ANTXR1 ANXA1 AOX1 AP1G1 AP1M2 AP2M1 AP3D1 APEX1 API5 APLP2 APOBEC3G APOL3 ARAP1 ARCN1 ARFGAP2 ARFGEF1 ARFGEF2 ARFIP1 ARFIP2 ARGLU1 ARHGAP10 ARHGAP17 ARHGAP4 ARHGDIA ARHGDIB ARHGEF10L ARHGEF12 ARHGEF2 ARID1A ARID1B ARMCX3 ARPC1B ARPC4 ARPC5 ARPP19 ASH2L ASPA ATAD3A ATF1 ATL3 ATP13A1 ATP1A2 ATP2B1 ATP5IF1 ATP6V0D1 ATP6V1E1 ATXN2 ATXN2L AUP1 BAG6 BAIAP2 BAZ1B BCAM BCAR1 BCLAF1 BCS1L BIN2 BIRC6 BMP2K BOLA2 BOP1 BRD3 BRD4 BRI3BP BTF3L4 BUB3 C17orf75 C19orf53 C1orf116 C1orf198 CACYBP CAD CALR CAMK2G CAPRIN1 CARHSP1 CASP4 CBFB CBR3 CBX1 CBX3 CBX5 CCAR1 CCAR2 CCDC43 CCDC47 CCDC86 CD276 CD2AP CD44 CDC42EP1 CDC73 CDH1 CDH11 CDH13 CDH2 CDK2 CDKN1B CDKN2C CEP170 CGN CHCHD3 CHD4 CHDH CHERP CHMP3 CHORDC1 CHTOP CIAPIN1 CIRBP CKAP4 CKB CLEC11A CLINT1 CLPX CLTA CLTC CMAS CMTR1 CNDP2 CNN2 CNN3 CNOT1 CNOT12 CNOT2 CNPY3 COBLL1 COCH COG1 COG3 COG5 COL15A1 COMMD2 COMMD5 COMP COPA COPB1 COPB2 COPE COPG1 CORO1A CORO1B CORO7 COTL1 CPNE6 CPOX CPSF1 CPSF2 CPSF6 CPSF7 CPT2 CPXM2 CPZ CRIP1 CRK CRLF3 CRNKL1 CROT CRTAP CSE1L CSK CSNK1D CSRP1 CSRP2 CSTB CSTF1 CSTF2 CSTF3 CTBP1 CTBP2 CTHRC1 CTNNA1 CTNNAL1 CTNNB1 CTNNBL1 CTNND1 CTTN CUL4A CWC15 CYBB DAPK3 DARS1 DARS2 DAZAP1 DBI DCAF1 DCAF7 DCAF8 DCTPP1 DDB1 DDI2 DDX1 DDX17 DDX18 DDX21 DDX23 DDX27 DDX39B DDX3X DDX42 DDX46 DDX5 DDX54 DDX6 DEF6 DEK DERL1 DES DHTKD1 DHX15 DHX38 DHX9 DIABLO DIAPH1 DIDO1 DIP2B DIP2C DIS3 DKC1 DLG1 DNAJA3 DNAJB11 DNAJB2 DNAJC2 DNAJC3 DNAJC7 DNAJC8 DNAJC9 DNASE2 DNM1 DNMT1 DOCK11 DOCK2 DOCK8 DPP3 DR1 DSC2 DSTN DTX3L DTYMK DUSP23 DYNC1I1 DYSF EBNA1BP2 ECI1 EDC4 EDF1 EEF1A2 EEF1B2 EEF1D EEF1G EEF2 EEFSEC EFEMP2 EFHD1 EFHD2 EFTUD2 EHD1 EHD4 EIF2B2 EIF2B5 EIF2S2 EIF2S3 EIF3A EIF3F EIF3G EIF3I EIF4A1 EIF4A3 EIF4B EIF4E2 EIF4G1 EIF4G3 EIF6 ELAVL1 ELMO1 ELOC EML3 EML4 ENG ENPEP ENY2 EPHX1 EPHX2 EPRS1 ERBIN ERH ERLEC1 ERMP1 ERP44 EVL EWSR1 EXD2 EXOC8 FAF2 FAM107B FAM120A FAM3C FAM50A FAM91A1 FARSA FASN FBL FBN1 FBN2 FCHO2 FDPS FDX1 FEN1 FERMT3 FHL2 FHL3 FILIP1L FIP1L1 FKBP10 FKBP15 FKBP3 FKBP4 FKBP5 FKBP9 FLNB FMNL1 FMNL2 FMOD FMR1 FOXK1 FRYL FRZB FSCN1 FTSJ3 FUBP1 FUBP3 FUNDC2 FUS FXR1 GAA GABPA GADD45GIP1 GALNT2 GANAB GAPVD1 GBP4 GCN1 GET3 GFM1 GFPT1 GFUS GGACT GGH GHDC GIGYF2 GIMAP1 GLA GLG1 GLRX3 GLUL GMFG GMPPB GMPS GNAI2 GNAI3 GNB1 GNG12 GNS GOLGA2 GOLGA3 GOLGA5 GOLGB1 GORASP2 GPATCH8 GPX3 GPX8 GRK2 GRPEL1 GRSF1 GSDME GSK3B GSPT1 GSTK1 GTF2A1 GTF2F1 GTF2F2 GTPBP4 GUK1 GUSB H1-1 H1-10 H1-2 H1-3 H1-5 H2AC20 H2AX H2BC1 H2BC26 H3-3A H4C1 H6PD HCLS1 HDAC1 HDAC2 HDAC3 HDGF HDGFL2 HDHD3 HDLBP HEXIM1 HIBCH HINT2 HIP1 HLA-DRA HLA-DRB1 HMBS HMGA1 HMGB1 HMGB2 HMGN1 HMGN2 HMGN4 HNRNPA1 HNRNPA2B1 HNRNPA3 HNRNPAB HNRNPC HNRNPD HNRNPF HNRNPH1 HNRNPH2 HNRNPH3 HNRNPK HNRNPL HNRNPLL HNRNPM HNRNPR HNRNPU HNRNPUL1 HNRNPUL2 HP1BP3 HSBP1 HSD17B10 HSD17B4 HSP90AA1 HSP90AB1 HSP90B1 HSPA14 HSPA5 HSPA9 HSPB8 HSPD1 HSPE1 HSPH1 HTATSF1 HTT HUWE1 HYOU1 IFI30 IFIT1 IGF1R IGFBP7 IK IKBIP IL16 ILF2 ILF3 ILKAP INTS13 IPO9 IRAK4 IRF2BP2 IRF2BPL ISG15 ISY1 ISYNA1 ITGA11 ITGA5 ITGAX ITGB2 ITGB5 JCHAIN JPT1 JPT2 KCTD12 KGD4 KHDRBS1 KHNYN KHSRP KIF1B KIF5C KPNA1 KRT19 KTI12 KTN1 LACTB LAMA4 LAMTOR3 LARS2 LASP1 LCP2 LDB3 LEMD2 LGALS9 LGMN LIG3 LIMA1 LIN7C LMAN2 LMCD1 LMNA LMNB1 LMO7 LNPEP LPCAT1 LPCAT2 LRBA LRP1 LRPAP1 LRPPRC LRRC47 LRRC59 LSM3 LSM4 LSM6 LSM7 LSP1 LTBP2 LUC7L2 LUC7L3 LYN LYPLA2 MACF1 MAD1L1 MAMDC2 MAN2A1 MAP1S MAPRE2 MAPT MAT2A MATR3 MAVS MBD2 MCM3 MCM5 MCM6 MCMBP MCTS1 MCU MDC1 MEN1 MEPCE METTL3 MIA3 MICALL2 MLEC MMAB MMP14 MMUT MOGS MON2 MOV10 MOXD1 MPRIP MPST MRE11 MRPL11 MRPL19 MRPL20 MRPL28 MRPL3 MRPL37 MRPL38 MRPL39 MRPL43 MRPL44 MRPL49 MRPS16 MRPS22 MRPS23 MRPS26 MRPS28 MSH2 MSH6 MTA2 MTDH MTR MTREX MVD MVP MX2 MXRA5 MYBBP1A MYCBP2 MYDGF MYG1 MYH11 MYH9 MYLK MYO1D MYO1E MYO1F MYO1G MYO6 MYO9B MYZAP NAA10 NACA NAGK NASP NAT10 NBN NCBP1 NCKAP1L NCLN NCOA5 NCOR1 NCOR2 NDE1 NDRG1 NDUFAF2 NDUFS7 NECTIN2 NELFB NELFCD NENF NFKB1 NFYB NFYC NHERF1 NHERF2 NIBAN1 NIBAN2 NME1 NME2 NME3 NMT1 NOC2L NOC3L NOLC1 NONO NOP2 NOP56 NPM1 NRDC NSF NSUN2 NTMT1 NUCB1 NUCB2 NUCKS1 NUCLEOLIN NUDCD1 NUDT19 NUDT21 NUDT5 NUDT9 NUFIP2 NUMA1 NUMB NUP210 NUP35 NUP43 NUP88 NUP93 OCIAD1 OGFR OMD OSGEP OSTF1 OTUD7B P3H1 P4HB PA2G4 PAAF1 PABPC1 PABPN1 PACS1 PACSIN2 PAF1 PAK2 PALM PALM2AKAP2 PAPSS1 PAXX PC PCBP1 PCDH1 PCK2 PCNA PCNP PCYT1A PDE12 PDGFRB PDHX PDIA3 PDIA4 PDIA5 PDIA6 PDLIM1 PDLIM2 PDS5A PDS5B PDXDC1 PEPD PES1 PFDN1 PFKL PGAM5 PGGT1B PGLS PGM2 PGM2L1 PGM5 PHB1 PHB2 PHF6 PHLDB1 PI4K2A PICALM PIK3C2A PITHD1 PITRM1 PKN1 PKP3 PKP4 PLA2G4A PLCD4 PLCG2 PLEKHF1 PLOD1 PLOD3 PLPBP PLS3 PML PMPCA PMVK PNMA1 PNN PNP PNPT1 POGLUT1 POLDIP2 POLDIP3 POLR2A POLR2D POLR2E POLR2H POSTN PPFIA1 PPFIBP1 PPHLN1 PPIA PPIB PPIE PPIH PPM1G PPP1CA PPP1R13L PPP1R8 PPP2R2D PPP6R1 PRCC PRDX4 PRELP PRKCA PRKDC PRKRA PRP4K PRPF3 PRPF31 PRPF40A PRPF6 PRPF8 PRRC1 PRRC2A PRRC2C PSMA1 PSMA2 PSMA5 PSMA6 PSMB5 PSMB9 PSMC1 PSMC2 PSMC3 PSMC6 PSMD11 PSMD12 PSMD14 PSMD2 PSMD4 PSMD7 PSME3 PSPC1 PTBP1 PTBP3 PTCD3 PTGES3 PTK2 PTPN1 PTPN23 PTPN6 PTPRC PUF60 PWP2 PXDN PYCR1 PYGB QKI RAB14 RAB1A RAB1B RAB22A RAB32 RAB3GAP2 RAB6A RAB7A RABL3 RAC1 RACK1 RAD21 RAD50 RALB RALY RAN RANBP2 RAPH1 RARS1 RASA3 RASSF2 RBBP4 RBM10 RBM12 RBM12B RBM14 RBM15 RBM17 RBM25 RBM26 RBM28 RBM39 RBM4 RBM5 RBMX RBMXL1 RCC1 RCC2 RCN3 RCOR3 RDH13 RDH14 RECQL RENBP REXO2 RGN RGS10 RHBDF1 RIGI RILPL1 RMDN2 RNF20 RNF213 RNPS1 RP2 RPA1 RPA3 RPF2 RPL10 RPL10A RPL11 RPL12 RPL13 RPL17 RPL18A RPL19 RPL24 RPL27 RPL28 RPL29 RPL3 RPL30 RPL32 RPL35A RPL38 RPL4 RPL5 RPL7A RPL8 RPL9 RPN1 RPRD1B RPRD2 RPS10 RPS14 RPS18 RPS19 RPS20 RPS21 RPS23 RPS25 RPS28 RPS3 RPS3A RPS4X RPS6 RPS6KA4 RPS6KA5 RPS7 RPS9 RPSA RRBP1 RRM1 RRS1 RSL1D1 RTF1 RTN1 RTN2 RTRAF RUFY1 RWDD4 S100A11 SAE1 SAFB SAFB2 SAMD4A SAMHD1 SAP18 SAP30BP SAR1A SAR1B SARNP SART1 SART3 SCAF4 SCAMP4 SCARB2 SCP2 SCRIB SDAD1 SDC2 SDHA SEC11C SEC14L2 SEC23A SEC23IP SEC24A SEC24B SEC24C SEC24D SEC31A SEC61B SEC63 SEL1L SELENBP1 SELENOH SEPHS2 SERBP1 SERPINH1 SET SETD3 SF3A1 SF3A3 SF3B1 SF3B2 SF3B3 SF3B4 SF3B6 SFPQ SFXN1 SFXN3 SGCD SGTA SH3BGRL2 SH3BGRL3 SH3KBP1 SH3PXD2A SHMT2 SIAE SIPA1 SLAIN2 SLC12A7 SLC12A9 SLC25A1 SLC25A13 SLC39A7 SLIRP SLMAP SLTM SMARCA5 SMARCB1 SMARCC1 SMARCC2 SMC1A SMC3 SMCHD1 SNAPIN SNCG SND1 SNRNP200 SNRNP40 SNRNP70 SNRPA SNRPB2 SNRPC SNRPD2 SNRPD3 SNU13 SNW1 SNX17 SNX18 SNX3 SON SORBS3 SORD SP100 SPAG9 SPARC SPATS2L SPTLC1 SRD5A2 SRI SRM SRP14 SRP68 SRP9 SRRM1 SRRM2 SRRT SRSF1 SRSF10 SRSF2 SRSF3 SRSF6 SRSF7 SRSF9 SSB SSBP1 SSC5D SSR3 SSRP1 STAMBP STAT2 STAU2 STING1 STK10 STK4 STMN1 STMN2 STX5 STX7 STXBP2 SUB1 SUGP2 SULF1 SUMO1 SUMO2 SUN1 SUPT5H SURF6 SUSD2 SVIL SWAP70 SYK SYNE1 SYNE2 SYNM SYNPO SZRD1 TAF15 TAGLN2 TALDO1 TAP1 TARDBP TARS1 TARS2 TBC1D13 TBC1D23 TBC1D2B TBCA TBCK TBL2 TCEA1 TCEAL4 TCERG1 TCOF1 TECPR2 TERF2IP TGFB1 TGFB2 TGFBRAP1 THOC2 THOC3 THOP1 THRAP3 THUMPD1 THYN1 TIA1 TIMM8A TIMM9 TIMP2 TJP1 TMED10 TMED4 TMED9 TMEM214 TMEM263 TMEM87A TMOD3 TMPO TOP1 TOP2B TOR1AIP1 TP53I3 TP53RK TPBG TPD52 TPR TRA2A TRA2B TRAP1 TRAPPC13 TRIM25 TRIM28 TRIM3 TRIM56 TRIO TRIP11 TRIP12 TRMT1 TRNT1 TSR1 TUFM TXLNA U2AF1 U2AF2 UACA UBA1 UBA2 UBA6 UBAP2L UBE2E1 UBE2O UBTF UBXN4 UCHL3 UGDH UPF1 USO1 USP10 USP13 USP24 USP4 UTP20 UTRN VAMP7 VAMP8 VARS1 VAV1 VCAN VCP VIM VIRMA VKORC1 VPS29 VPS4A WAS WASF2 WASF3 WBP11 WDR45B WIPF2 WIPI2 XPC XPNPEP3 XPO1 XPO4 XPOT XRCC1 XRCC5 XRCC6 XRN1 YARS2 YBX1 YES1 YKT6 YLPM1 YTHDC1 YTHDF3 ZC3H11A ZC3H14 ZC3H18 ZC3H4 ZC3HAV1 ZC3HC1 ZDHHC5 ZFP36L2 ZFR ZNF207 ZNF598 ZRANB2

Column: 12014_2025_9534_MOESM2_ESM.xlsx-Supplemental_Table_6-Gene
Genes (1545): AADAT AASS AATF ABCB1 ABCE1 ABL2 ABO ACACA ACAD10 ACAD8 ACAD9 ACADM ACADSB ACAP2 ACAT1 ACAT2 ACP3 ACP5 ACSF2 ACSF3 ACSM3 ACSS3 ACTA1 ACTN4 ACTR3 ACY1 ADAM10 ADAM15 ADAM17 ADAM9 ADAMTS1 ADD1 ADD3 ADIRF ADSL ADSS1 AFAP1 AFAP1L2 AFDN AGK AGPAT1 AGPAT5 AGRN AGTRAP AHSA1 AIFM1 AIMP1 AIMP2 AIP AK2 AKAP8 AKR1B1 AKR1C3 ALAD ALDH18A1 ALDH1A3 ALDH1B1 ALDH1L1 ALDH1L2 ALDH3A2 ALDH9A1 ALG11 ALG12 ALKBH5 ALOX5 AMACR AMD1 AMOT AMOTL1 AMPD2 AMT ANGEL2 ANP32E ANTXR2 ANXA1 ANXA2 ANXA8 ANXA9 AOC1 AOX1 AP3S2 APBB1 APEX1 APOBEC3G APOE APRT APTX ARFGEF2 ARG2 ARHGAP1 ARHGAP27 ARHGAP8 ARHGEF12 ARHGEF3 ARHGEF37 ARHGEF38 ARHGEF5 ARID1B ARL6IP5 ARMCX1 ARMCX2 ARPC4 ARPC5 ARPC5L ARPIN ARRB1 AS3MT ASH2L ASNS ASPH ASPN ASPSCR1 ASS1 ATAD3A ATAD3B ATG16L1 ATG4C ATIC ATP13A3 ATP1A1 ATP1B1 ATP2A3 ATP2C2 ATP6AP2 ATP8B1 ATP9A ATPAF1 ATPAF2 B3GALT6 B3GAT3 B4GAT1 BAG3 BAIAP2L1 BASP1 BAX BCAS1 BCAT2 BCKDK BCS1L BDH1 BDH2 BGN BICD1 BIRC2 BIRC6 BLTP1 BLVRB BMS1 BNIP3L BOLA2 BOP1 BPHL BRAP BTBD1 BTBD2 BYSL BZW2 C11orf98 C1QBP C1QC C2 C2orf72 C3 C4A C4B C5 C6orf132 C7 C8A C8B C9 CA5B CACTIN CAD CADM4 CADPS2 CALML3 CAMK2D CAMKK2 CANT1 CAP2 CAPG CAPN1 CAPN5 CAPNS1 CARS2 CASK CASP1 CASP8 CAST CAVIN2 CBR4 CBS CBX7 CBX8 CCDC117 CCDC149 CCDC51 CCDC86 CCT2 CCT3 CCT4 CCT6A CCT8 CD177 CD38 CD46 CD47 CD63 CDC42BPB CDC42BPG CDC42EP1 CDC42EP4 CDC42EP5 CDC50B CDCP1 CDH1 CDH11 CDH3 CDIPT CDK1 CDK5RAP3 CDK7 CDKL5 CDS1 CDV3 CEBPZ CELSR1 CEMIP2 CENPB CENPF CENPV CEP350 CEP57 CFI CGGBP1 CGREF1 CHD1L CHD3 CHDH CHKB CHMP2B CHP1 CHSY1 CHTF8 CIAPIN1 CKAP4 CKB CLDN4 CLDND1 CLIC6 CLPB CLPP CLPTM1 CLPX CLUH CLYBL CMAS CMPK1 CMSS1 CMTM6 CNN1 CNN2 CNOT12 CNP CNRIP1 CNTROB COA7 COBL COIL COL12A1 COL15A1 COL17A1 COL1A1 COL1A2 COL21A1 COL3A1 COL4A6 COL5A1 COL5A2 COL6A1 COL6A2 COL6A3 COL7A1 COLEC12 COMP COMT CORO2A CORO2B COX6B1 COX7A2L CPA6 CPB2 CPD CPM CPNE4 CPQ CPT2 CRABP2 CREB1 CRISPLD2 CRYAB CRYBG1 CSAD CSNK1D CSRP2 CTNNA1 CTNNA2 CTNNB1 CTNND1 CTPS1 CTR9 CTSB CTSO CTU1 CUTC CYB561 CYB5B CYB5R2 CYB5R3 CYC1 CYFIP2 CYP4X1 CYP51A1 CYTH1 DAB2 DAB2IP DACH1 DAD1 DAP3 DARS1 DARS2 DBNL DCAF13 DCAF8 DCAKD DCHS1 DDB2 DDOST DDR1 DDX10 DDX21 DDX24 DDX27 DDX31 DDX41 DDX51 DDX52 DDX56 DENND1A DES DGKD DHCR7 DHRS11 DHRS13 DHX29 DHX37 DIAPH1 DIS3L2 DKC1 DLG1 DLG4 DLG5 DNAJB14 DNAJB2 DNAJC10 DNAJC14 DNAJC2 DNAJC25 DNAJC5 DNLZ DNPH1 DNTTIP1 DNTTIP2 DOCK1 DOCK4 DOCK6 DOP1B DPCD DPH1 DPT DPY19L3 DPYS DPYSL3 DPYSL5 DSC2 DSC3 DSG2 DSP DST DTX3L DTYMK DUOX1 EARS2 EBAG9 EBNA1BP2 ECHDC2 ECI2 ECPAS EDEM3 EEF1E1 EFHD1 EFHD2 EFR3A EFS EGF EGFR EHBP1 EHD1 EHD2 EIF2B3 EIF2B4 EIF3A EIF3B EIF3D EIF3E EIF3G EIF3H EIF3I EIF3K EIF3L EIF4A1 EIF4EBP1 EIF4G3 EIPR1 ELF1 EMC2 EMC8 EMD EMILIN3 EML1 EML2 EML4 ENDOG ENPEP ENPP1 EOGT EPB41 EPB41L1 EPCAM EPDR1 EPHX1 EPHX2 EPM2AIP1 EPRS1 EPS8L2 ERAL1 ERBB2 ERG28 ERGIC1 ERLIN1 ERO1A ESD ESF1 ESRP2 F11R F13A1 F2 F5 FABP5 FAF1 FAM135A FAM169A FARP2 FASN FASTKD4 FBL FBP1 FBXO38 FBXW9 FCGBP FDFT1 FDPS FERMT2 FGD4 FGFR1OP2 FGG FGL2 FH FHIT FHL1 FIBP FILIP1L FKBP11 FKBP4 FLNA FLNB FLNC FLOT1 FLOT2 FMNL2 FMNL3 FMO5 FMOD FMR1 FOXRED1 FRK FSTL1 FTSJ3 FURIN FZD1 GADD45GIP1 GALK2 GALNS GALNT10 GALNT2 GALNT7 GAN GAR1 GART GAS2L1 GASK1B GATM GBP4 GCDH GCLC GCLM GCNT1 GCNT2 GDF15 GDI2 GEMIN4 GFM2 GGA1 GGA2 GGACT GGT5 GHDC GLB1L2 GLMN GLYATL1 GMDS GMPR GNA15 GNAI2 GNB1L GNG10 GNG12 GNG4 GNL1 GNL2 GNL3 GNPDA1 GOLGA7 GOLM1 GOLM2 GON7 GPALPP1 GPATCH4 GPC1 GPC4 GPC6 GPD1L GPI GPNMB GRSF1 GRWD1 GSDMD GSPT1 GSR GSTA2 GSTCD GSTM2 GSTM3 GSTP1 GTF2I GTPBP4 H1-0 H1-10 H1-3 H1-4 H1-5 H2BC1 H3-3A H6PD HAAO HABP4 HACD2 HDDC3 HDGFL3 HDHD5 HEATR1 HEATR6 HEXIM1 HGD HID1 HIP1R HK1 HLA-DPB1 HLA-DQB1 HLA-DRA HLTF HMGA1 HMGCS1 HMGN1 HMGN2 HMGN4 HNRNPF HOMER2 HPCAL1 HPS6 HS2ST1 HSBP1 HSCB HSD17B12 HSD17B13 HSP90AB1 HSPA12A HSPA13 HSPA1B HSPA4L HSPA6 HSPB1 HSPD1 HYCC2 IARS1 IFI16 IFRD1 IGF1R IGF2R IGHMBP2 IGSF3 IGSF8 IGSF9 IL17RA ILDR1 ILK IMP3 IMPA2 IMPDH2 INA INO80 INPP1 INPP5A INPPL1 IPO4 IPO9 IQGAP1 IRAK1 IRF2 IRF2BPL IRF6 ISYNA1 ITFG1 ITGA1 ITGA3 ITGA5 ITGA6 ITGA7 ITGAX ITGB1 ITGB4 ITIH1 ITIH2 ITIH5 ITPA ITPK1 ITPR2 IVD JAGN1 JPH2 JUP KANK2 KAT6A KBTBD11 KCTD12 KDELR3 KDSR KIAA0319L KIAA1217 KIAA1671 KIF1A KIF21A KLC1 KLC2 KLHL36 KPNB1 KRR1 KRT13 KRT14 KRT15 KRT17 KRT19 KRT23 KRT3 KRT4 KRT5 KRT7 KRT74 L2HGDH L3HYPDH LACTB LAD1 LAGE3 LAMA2 LAMA3 LAMB1 LAMB2 LAMB3 LAMC1 LAMC2 LAMC3 LAMP1 LAP3 LARP1 LARP4 LARP7 LARS1 LARS2 LASP1 LDHA LEMD2 LETM1 LFNG LGALS3 LGALS3BP LGALSL LGMN LIMA1 LIMCH1 LIMS1 LIMS2 LMAN2L LMCD1 LMF1 LMF2 LMNA LMNB1 LMNB2 LMOD1 LNPK LONP1 LPCAT1 LPCAT2 LRG1 LRIG1 LRP1 LRPPRC LRRC1 LRRC40 LRRFIP2 LSAMP LSG1 LSM14A LSM2 LSM4 LSS LTBP2 LTV1 LUM LUZP1 LYAR LYRM1 LYZ MAGED1 MAGT1 MAIP1 MAK16 MAP2K6 MAP3K3 MAP3K5 MAP7D1 MAPK13 MAPK3 MARCKSL1 MARK2 MARK3 MARS2 MAST2 MAT2A MAT2B MAX MBD2 MBOAT7 MCAT MCCC1 MECP2 MEPCE MESD METTL13 MGAT5 MGST3 MINPP1 MIPEP MIS12 MISP MLF2 MLH1 MLST8 MLYCD MMAA MME MMP15 MMP7 MORC2 MOXD1 MPHOSPH10 MPP7 MPZL2 MRM1 MRM3 MRPL1 MRPL10 MRPL12 MRPL15 MRPL19 MRPL21 MRPL22 MRPL23 MRPL24 MRPL3 MRPL30 MRPL32 MRPL37 MRPL39 MRPL43 MRPL44 MRPL47 MRPL49 MRPL50 MRPS15 MRPS17 MRPS18B MRPS2 MRPS22 MRPS23 MRPS26 MRPS27 MRPS28 MRPS31 MRPS5 MRPS9 MRRF MRTO4 MSH2 MSI2 MSMB MTCH2 MTDH MTFMT MTG1 MTHFD1 MTHFD1L MTHFD2 MTIF2 MTMR10 MTPAP MUC2 MVD MVK MXRA8 MYBBP1A MYCBP2 MYH14 MYL9 MYO19 MYO5A MYO5C MYO9A MYOF MYRIP MYZAP NAB2 NADK2 NAP1L1 NAPA NAPG NARS2 NAT10 NAV1 NCAM2 NCDN NCOR2 NDRG1 NDRG2 NDRG3 NECTIN1 NECTIN2 NECTIN4 NEFH NEFL NEMP1 NENF NEO1 NES NEU1 NEXN NFIA NFIC NFIX NFKB2 NFXL1 NGDN NHERF1 NHERF2 NHP2 NHSL3 NIBAN2 NID1 NIFK NIP7 NIPAL3 NIT1 NLE1 NME1 NME2 NNT NOB1 NOC2L NOC3L NOC4L NOL11 NOL3 NOL6 NOL7 NOL8 NOLC1 NOP14 NOP16 NOP2 NOP53 NOP56 NOP58 NPM1 NR2F6 NR3C1 NRBP2 NRF1 NSA2 NSDHL NSF NSFL1C NSUN4 NSUN5 NT5C NT5DC2 NT5DC3 NTAN1 NUBPL NUCLEOLIN NUDT12 NUDT18 NUDT19 NUDT6 NUDT8 NUDT9 NUP210 OAS2 OCLN OCRL OGN OLA1 OLFM4 OPHN1 OS9 OSBPL5 OTULIN OXSM P2RX4 P3H1 P4HA1 PA2G4 PABPC4 PACSIN2 PAFAH1B2 PAICS PAK1 PAK1IP1 PAK4 PALLD PALM2AKAP2 PALM3 PALMD PAPLN PAPSS1 PARVA PAWR PCDH1 PCIF1 PCOLCE PCTP PCYOX1 PDCD11 PDCD4 PDCD5 PDE11A PDF PDGFRB PDK3 PDLIM1 PDLIM2 PDLIM3 PDLIM5 PDLIM7 PDS5B PDXP PECR PES1 PEX3 PFAS PFKP PFN2 PGD PGM2L1 PGM5 PGRMC1 PGRMC2 PHACTR2 PHAX PHF1 PHF8 PHGDH PHIP PHYKPL PI4KA PICALM PIEZO1 PIP4K2C PITRM1 PJA2 PKN1 PKP1 PKP2 PKP4 PLCB4 PLCD1 PLCH2 PLD3 PLEC PLEKHA5 PLEKHA6 PLEKHJ1 PLEKHO2 PLG PLPBP PLXDC2 PML PMM2 PMPCA PMPCB PNO1 PNP PNPLA2 PNPT1 POF1B POGLUT3 POLD1 POLDIP2 POLG2 POLR1A POLR1B POLR1D POLR1E POLR2H POR POSTN PPA1 PPAN PPAT PPFIBP2 PPIB PPOX PPP1CA PPP1R12B PPP1R13B PPP1R13L PPP1R14B PPP1R3D PPP1R9A PPP1R9B PPP2R5A PRCP PRDX4 PRDX5 PRDX6 PRELP PREP PRKACB PRKCD PRKDC PRKG2 PRKRA PRMT3 PRMT5 PRMT6 PROM2 PROS1 PRPF39 PRRC1 PRRC2A PRXL2A PSIP1 PSMA1 PSMA3 PSMA5 PSMB2 PSMB5 PSMG2 PSPH PTBP2 PTGES2 PTGFRN PTGR1 PTGR3 PTPMT1 PTPN13 PTPRA PTPRN2 PTPRU PTRH1 PTRH2 PUM3 PURA PUS1 PUS10 PWP2 PXDC1 PXDN PYCARD PYCR1 PYCR2 PYGL QPCT QPRT QSOX2 QTRT1 RAB11FIP1 RAB17 RAB29 RAB39B RAB3A RAB3D RAB4A RABEP2 RABGAP1 RAD23B RALB RALBP1 RALGAPA1 RANBP9 RAP1GAP RARRES1 RARS1 RAVER2 RB1 RBM19 RBM28 RBM34 RCC1 RCC1L RCL1 RCN3 REPS2 RETSAT REXO2 REXO4 RFTN1 RHBDD1 RHBDD2 RHBDF1 RIOK1 RIPK2 RMDN3 RNASEL RNASET2 RNF170 RNF185 RNH1 RNLS RO60 ROBO1 ROCK1 ROR2 RPAP2 RPF2 RPH3AL RPL7L1 RPN1 RPN2 RPRD1A RPS6KA4 RPUSD3 RRAS2 RRP1 RRP12 RRP15 RRP1B RRP7A RRP8 RRP9 RRS1 RSBN1 RSL1D1 RSU1 RTN4 RUVBL1 RUVBL2 RWDD4 RXRA S100A10 S100A11 S100A14 S100A2 S100A6 SAAL1 SACK1H SACM1L SAP30L SARDH SBF1 SCG2 SCGN SCO1 SCO2 SCPEP1 SCRIB SCRN1 SDAD1 SDC1 SDC4 SDCBP SDK1 SEC14L2 SEMA3C SEMA3F SERPINA3 SERPINA4 SERPINB1 SERPINB5 SERPIND1 SERPINF1 SERPING1 SF3B5 SFN SFRP4 SFXN2 SFXN3 SFXN4 SGCD SGSM3 SGTB SH2D3A SH2D4A SH3BGRL SH3BGRL2 SH3BP1 SH3D19 SH3PXD2B SH3TC1 SHROOM2 SLC12A4 SLC12A8 SLC14A1 SLC25A10 SLC25A12 SLC25A21 SLC25A22 SLC25A24 SLC25A25 SLC25A42 SLC27A3 SLC30A4 SLC35B2 SLC37A4 SLC39A10 SLC39A6 SLC39A7 SLC43A1 SLC44A1 SLC44A2 SLC44A4 SLC45A3 SLC50A1 SLC61A1 SLC7A1 SLC9A1 SLIRP SLIT1 SMARCA2 SMIM22 SMIM7 SMOC1 SMOC2 SMPDL3B SMTN SNAP29 SNCG SNTB1 SNTB2 SNU13 SNX14 SNX15 SNX19 SNX30 SORBS1 SPART SPATS2L SPCS2 SPIN1 SPINT1 SPOCK3 SPPL2B SPRY4 SPRYD4 SPTAN1 SPTBN2 SRFBP1 SRGAP1 SRGAP3 SRI SRM SRPK2 SSC5D SSH3 SSNA1 SSRP1 ST14 ST6GALNAC1 STAG1 STAU1 STEAP4 STING1 STS STT3A STT3B STX4 STX7 STXBP3 STXBP5 SULT2B1 SUMF2 SUN2 SUPV3L1 SURF6 SYNE1 SYNGR2 SYNJ2 SYNPO2 TACC1 TACC2 TAGLN TAMM41 TANGO2 TARS1 TARS2 TARS3 TAX1BP1 TAX1BP3 TBC1D10A TBC1D10B TBC1D15 TBC1D20 TBC1D22B TBC1D30 TBC1D5 TBCB TBL3 TBX3 TC2N TCEAL5 TCOF1 TCP1 TDP2 TECR TESC TESK2 TEX2 TFB1M TFB2M TFRC TGFB1I1 TGFBI TGM2 THNSL1 THUMPD1 TIMCC TIMM44 TIMM8B TIMM9 TIMMDC1 TIMP1 TINAGL1 TJP1 TLN1 TM7SF2 TMCO1 TMED3 TMEM109 TMEM119 TMEM132A TMEM135 TMEM238 TMEM41A TMEM41B TMEM43 TMEM45B TMEM59 TMEM68 TMEM79 TMEM94 TMLHE TMOD1 TMOD2 TMOD3 TMT1A TMTC3 TMX2 TMX4 TNC TNFSF10 TNK1 TNS1 TNS3 TNXB TOMM22 TOR1AIP1 TOR1B TP63 TPP2 TPRN TRAFD1 TRAP1 TRIM2 TRIM22 TRIM26 TRIM28 TRIM29 TRIM36 TRIM68 TRIP10 TRIP12 TRMT10C TRMU TRPM4 TSG101 TSLIG3A TSN TSNAX TSPAN15 TSR1 TST TSTD1 TTC7B TTI1 TTI2 TTLL12 TTYH3 TUBA4A TUBB TUBB2A TUBG1 TUBGCP2 TUBGCP3 TUFM TUT7 TWF1 TXN TXNRD1 UAP1 UAP1L1 UBA7 UBE2K UBE2M UBE2O UBE4A UBR2 UBTD2 UCHL1 UCK1 UCK2 UFL1 UFM1 UFSP2 UGGT1 UHRF2 UQCC2 UQCRB UQCRC1 UQCRC2 UQCRFS1 UQCRH URB1 URB2 USP11 USP43 USP54 UTP11 UTP14A UTP15 UTP18 UTP20 UTP25 UTP3 UTP4 UTP6 UTRN VAMP7 VANGL2 VARS1 VASN VAV2 VCL VEZT VILL VIP VPS28 VPS37C VWA2 VWA5A WARS2 WASF2 WASF3 WBP2 WDR12 WDR3 WDR36 WDR4 WDR43 WDR46 WDR55 WDR70 WDR75 WDR81 WDR89 WDR91 WWOX WWP2 XPOT XYLB YARS1 YBX1 YME1L1 YRDC ZDHHC20 ZDHHC5 ZFHX3 ZFP36L1 ZFYVE19 ZFYVE21 ZGPAT ZNF185 ZNF652 ZNF718 ZNF827 ZSCAN18
